Paper: PMC9107037
Gene lists read by software from the paper's tables and supplementary files (Rummagene). Names were converted to human gene symbols, whatever the organism studied; row order is not kept.

Column: 3143511.f1.docx-0-A_list_of_necroptosis-related_genes
Caption: Table S1: a list of necroptosis-related genes  Click here for additional data file
Genes (147): AIFM1 ALDH2 ALK ALOX15 APP ATRX AXL BACH2 BAX BCL2 BCL2L11 BID BIRC2 BIRC3 BNIP3 BRAF CAMK2B CAPN1 CAPN2 CASP1 CASP8 CD40 CDKN2A CFLAR CHMP1A CHMP2A CHMP2B CHMP4A CHMP4B CHMP5 CHMP6 CHMP7 CXCL1 CYBB CYLD DIABLO DNM1L DNMT1 EGFR EIF2AK2 EZH2 FADD FAF1 FAS FASLG FLT3 FTH1 FTL GATA3 GLUD1 GLUD2 GLUL HAT1 HDAC9 HMGB1 HSP90AA1 HSPA4 ID1 IDH1 IDH2 IFNAR1 IFNAR2 IFNB1 IFNG IFNGR1 IFNGR2 IL1A IL1B IL33 IPMK IRF9 ITPK1 JAK1 JAK2 JAK3 KLF9 LEF1 MAP3K7 MAPK8 MLKL MPG MYC MYCN NDRG2 NLRP3 NR2C2 OTULIN PANX1 PARP2 PARP3 PARP4 PGAM5 PLA2G4A PLK1 PPIA PPID PYCARD RBCK1 RIGI RIPK1 RIPK3 RNF31 SHARPIN SIRT1 SIRT2 SIRT3 SLC39A7 SMPD1 SPATA2 SQSTM1 STAT1 STAT2 STAT3 STAT4 STAT5A STAT5B STAT6 STUB1 TARDBP TERT TICAM1 TLR2 TLR3 TLR4 TNF TNFAIP3 TNFRSF10A TNFRSF10B TNFRSF1A TNFRSF1B TNFRSF21 TNFSF10 TRADD TRAF2 TRAF5 TRIM11 TRPM7 TSC1 TYK2 USP21 USP22 VDAC1 VDAC2 VDAC3 VPS4A XIAP ZBP1
